Paper: PMC11387679
Source: Rummagene, which extracts columns of genes from supplementary tables. Genes are given as human symbols even where the study used another organism, and not in the table's order.

Column: mmc1.docx-0-Antibody
Genes (9): VHL CA9 NUB1 IFI27 CUL1 AIPL1 CUL2 UBD NEDD8

Column: mmc1.docx-7-ACAP1
Genes (22): TNFRSF1B MAP4K1 CORO1A IRF1 MKRN1 TAP1 TMEM140 PRF1 SLA2 SAMD3 SEMA4D HLA-F RAC2 CUL1 UBASH3A SASH3 PARP14 PARP12 IL10RA CD4 NLRC5 PTPN7
